Gene lists read by software from the paper's tables and supplementary files (Rummagene). Names were converted to human gene symbols, whatever the organism studied; row order is not kept.

Genes (13): CBFA2T3 CDK11A DEPDC1B ESYT3 GIMAP8 IL11RA KIF4A MAL2 MS4A15 PKMYT1 PTTG1 SLC2A1 TTK
Column: supplementary_document_bbae520.pdf-2-ANLN

Genes (12): CCNA2 CDKN3 DLGAP5 GJB2 IL1R2 KLF15 MCM4 MYL2 PIMREG PLEKHA6 RASGRP2 TYMS
Column: supplementary_document_bbae520.pdf-2-ARHGAP9

Genes (9): CCNB1 CENPU DNASE1L3 KPNA2 MCOLN2 NEK2 PCLAF SACK1A TFAP2A
Column: supplementary_document_bbae520.pdf-2-ASPM

Genes (13): CCNB2 CHEK1 EGLN3 FOXM1 HJURP ITGB4 LCN6 MGP NUSAP1 PAICS PLK1 TK1 UBE2T
Column: supplementary_document_bbae520.pdf-2-BIRC5

Genes (9): CDCA3 CKS1B EHBP1L1 GIMAP6 KIF11 MND1 PTPRH RRM2 ZWINT
Column: supplementary_document_bbae520.pdf-2-BTK

Genes (9): CDK1 GIMAP7 HMMR KIF20A MAL MS4A14 PIK3R1 SFN TRIP13
Column: supplementary_document_bbae520.pdf-2-CA9

Genes (6): BRAF KRAS NTRK1 NTRK3 RET TP53
Column: supplementary_document_bbae520.pdf-6-EGFR_1

Genes (7): ALK KRAS NTRK1 NTRK2 NTRK3 RET TP53
Column: supplementary_document_bbae520.pdf-6-EGFR_2

Genes (5): ALK BRAF EGFR KRAS TP53
Column: supplementary_document_bbae520.pdf-6-EGFR_3

Genes (8): BRAF EGFR ERBB2 HRAS KRAS NTRK3 RET TP53
Column: supplementary_document_bbae520.pdf-6-KRAS

Genes (7): BRAF KRAS NRG3 NTRK2 NTRK3 RET TP53
Column: supplementary_document_bbae520.pdf-6-KRAS_1

Genes (5): ALK KRAS NRG3 NTRK2 TP53
Column: supplementary_document_bbae520.pdf-6-KRAS_2; supplementary_document_bbae520.pdf-6-KRAS_3

Paper: PMC11483137
